Paper: PMC8226362
Gene lists read by software from the paper's tables and supplementary files (Rummagene). Names were converted to human gene symbols, whatever the organism studied; row order is not kept.

Column: sj-xls-1-tct-10.1177_15330338211011966.xls-Bothset0_4_TCGA_CGGAtongji-Unnamed_1
Caption: Supplemental Material, sj-xls-1-tct-10.1177_15330338211011966 - Prognostic Value of Immune-Related lncRNA SBF2-AS1 in Diffuse Lower-Grade Glioma  Click here for additional data file
Genes (186): ABCA5, ABCB9, ABHD12B, ACAA2, ACOT4, ACTR3C, AGBL4, AK4, AK7, ANKEF1, ANKK1, ANKRD29, AP1S3, ARSD, ARSJ, ASPHD2, B3GALNT1, B3GNT5, BANK1, BCAT1, BDH1, BHLHE40, CABYR, CCDC69, CCL28, CCNYL1, CD6, CDKL2, CDR2, CEP112, CFAP92, CHAC1, CHL1, CHRM3, CIMIP5, COL24A1, COQ10B, CORO2A, CPNE8, CPQ, CRACDL, CTF1, CYB561, DCTD, DDIT4L, DEDD2, DGKE, DLC1, DNAH11, DNAJA4, DRC9, DYNLT3, ECHDC2, EFNA5, EID3, ELAPOR1, EPDR1, ETV7, FABP5, FAM50B, FAM86B1, FAR2, FBLN7, FBXO17, FCHSD1, FHAD1, FKBP9, GALNT3, GGACT, GPR143, GPR157, GPR3, GPRASP1, GPRASP3, GSAP, GUCA1A, HDHD3, HENMT1, HFE, HIVEP3, HORMAD2, HPDL, HPS1, HTATIP2, KBTBD12, KHNYN, KIAA1217, KLHL26, LGALS8, LRRC61, LYSMD4, MAP1LC3C, MARVELD1, MAST4, MATCAP2, ME1, MSN, MYCBPAP, NAAA, NIPAL2, NIPSNAP3B, NMNAT3, NNAT, NPAS2, NSUN7, NWD1, OSBPL10, OTX1, PDE1C, PNPLA4, POU6F2, PPARG, PPCS, PPL, PPM1M, PPP1R36, PPP1R3D, PRPS2, PSD4, PTPN14, PYROXD2, QNG1, QPCT, RAB33B, RAB36, RAB3D, RBM24, RCAN3, RDH12, RGN, RGS6, RHOD, RINL, RNF175, RNLS, RPL39L, RPP25, RSPH9, RUSC1, SEL1L3, SGMS2, SH2D4A, SHROOM3, SIMC1, SIPA1L1, SKIDA1, SLC12A8, SLC16A11, SLC25A24, SLC26A4, SLC2A10, SLC35G2, SLC43A3, SLC9A1, SMIM10, SNX10, SNX9, SPAG4, SPEF2, STAC, STAT6, STPG1, STS, SVOPL, SWAP70, TACR2, TLN2, TMBIM1, TMEM185B, TMEM220, TMEM61, TOM1L1, TRAF5, TRANK1, TRIM6, TSHZ2, TSPYL5, TSTD1, TTC39A, TTC39B, TVP23C, UBXN10, VDR, XK, XKR8, ZNF860
